Paper: PMC10099462
Gene lists read by software from the paper's tables and supplementary files (Rummagene). Names were converted to human gene symbols, whatever the organism studied; row order is not kept.

Column: JBM-111-684-s001.docx-5-; JBM-111-684-s001.docx-6-
Caption: AMs were handled according to the manufacturer's instructions. DDHAM samples came as individually packaged **1**  Supplementary Figure 1 Ocular amniotic membrane preparation. DDHAM is packaged as 10 mm discs (A). For the study, DHAM (B) and CHAM (C) were made into 10 mm discs using a 10 mm biopsy punch. Abbreviations: CHAM, cryopreserved human amniotic membrane; DDHAM, decellularized dehydrated human amniotic membrane; DHAM, dehydrated human amniotic membrane. Supplementary Table 1. Cell adhesion. Means and standard deviations are provided for cell adhesion by side and amniotic membrane. Cell adhesion is measured using fluorescent intensity and reported in arbitrary units (AU). Abbreviations: CHAM, cryopreserved human amniotic membrane; DDHAM, decellularized dehydrated human amniotic membrane; DHAM, dehydrated human amniotic membrane. Supplementary Table 2. Cell viability. Cell viability is summarized by side and amniotic membrane across time. Means and standard deviations are provided. Fluorescence intensity is expressed in arbitrary units (AU). Abbreviations: CHAM, cryopreserved human amniotic membrane; DDHAM, decellularized dehydrated human amniotic membrane; DHAM, dehydrated human amniotic membrane. Supplementary Table 3. Relative cell viability. Relative cell viability is calculated, where days 4 and 7 were normalized to values at day 1. Therefore, relative cell viability is expressed as a percentage. Means and standard deviations are provided. Abbreviations: CHAM, cryopreserved human amniotic membrane; DDHAM, decellularized dehydrated human amniotic membrane; DHAM, dehydrated human amniotic membrane Supplementary Table 4. Effect of amniotic membrane on human corneal epithelial cell migration. The conditioned media from different amniotic membranes (with and without cells) were tested to evaluate the effect of AMs alone on the migration of human corneal epithelial cells. Means and standard deviations are provided. The wound areas were measured using Image J and expressed in square microns (μm2). The migrated area = Area0h–Area24h. Abbreviations: CHAM, cryopreserved human amniotic membrane; DDHAM, decellularized dehydrated human amniotic membrane; DHAM, dehydrated human amniotic membrane. Supplementary Table 5. Effect of sidedness on human corneal epithelial cell migration. The conditioned media from the epithelial and stromal sides of different amniotic membranes were tested to evaluate the effect of AM sidedness on the migration of human corneal epithelial cells. Means and standard deviations are provided. The wound areas were measured using Image J and expressed in square microns (μm2). The migrated area = Area0h–Area24h. Abbreviations: CHAM, cryopreserved human amniotic membrane; DDHAM, decellularized dehydrated human amniotic membrane; DHAM, dehydrated human amniotic membrane. Supplementary Table 6. Relative mRNA expressions between amniotic membranes at 24 h. Relative mRNA expressions of CSF2, IL6, IL8, and TNF at 24 h in the unstimulat [...]
Genes (5): IL6, SPINK1, CSF2, CXCL8, TNF
